Paper: PMC11551356 (part 3 of 4)
Gene lists read by software from the paper's tables and supplementary files (Rummagene). Names were converted to human gene symbols, whatever the organism studied; row order is not kept.

Column: pnas.2404173121.sd04.xlsx-candidate_genes-SysNDD
Genes (1590): SCN10A, TMEM237, METTL23, TCF4, BPTF, KDM1A, PCNT, YARS1, NDUFAF6, PIGC, SLC18A2, TSEN54, GDF11, EIF2B1, FRY, MYCBP2, DARS1, AHCY, PGM3, TRAPPC6B, SIN3A, GNAO1, IDH2, MAP2K2, BBS12, DNAJC12, WIPI2, LARP7, EML1, FKTN, PRODH, IPO8, IARS1, ALG12, MAPKAPK5, CRADD, MYT1L, EMX2, ALG9, AP1S2, H4C3, PISD, TRIM8, LAMC3, GPC3, NDUFA6, KIDINS220, MAST1, VPS41, LMNB1, CEP152, PEX5, TBC1D20, BOD1, HEATR3, CDC42, TTC5, TAF4, GFM2, MAST3, SLC12A2, CBY1, TUBGCP4, LETM1, SPTBN2, ARL6, ROBO1, UNC80, UBE2A, FKRP, ZNHIT3, AFF2, SHOC2, TUBB2B, POLR1C, SHQ1, POLR1A, EIF2B3, CNNM2, AGO2, CENPE, SYNCRIP, ALG11, MYO5A, ATP2A2, GNS, JARID2, IQSEC1, AP3B1, ABCC9, ARHGAP32, CAMK4, CNOT9, BRF1, SETD1B, CACNA1E, ARCN1, GFM1, PIGG, SUPT16H, PURA, DLD, TRRAP, HIBCH, NDUFAF4, OCRL, SLC1A4, ATP6V1B2, SIK1, RARS2, TAF1, TET3, LINS1, ZIC2, LIPT2, AGPS, HIKESHI, GRIN2B, OTUD6B, CPLANE1, DCAF17, CACNA1G, PEX26, CCDC88C, NDUFA11, POMK, SCAPER, CTNNA2, CBS, AGA, H3-3B, CACNA1I, SPG11, DHX37, OGDHL, CLCN4, ADNP, NT5C2, PAX6, PPP1R15B, RLIM, SMPD4, TRAPPC11, ERCC1, YWHAG, SCN1B, CIC, LYRM7, JAM3, DLL1, ARV1, RRAS2, SLC9A6, PAX5, WARS2, UBR1, PAN2, DEGS1, EARS2, DOCK6, COL4A2, KIF1A, GALT, NDUFS2, TMEM106B, SLC25A42, PRDM15, ATP6AP2, RNF125, RARS1, SMARCA5, EPG5, ABCA2, TMEM67, POMT1, HACE1, TSEN2, IRF2BPL, SPR, UBE4A, RAP1GDS1, DTYMK, AP3B2, GOT2, GABRA5, GEMIN5, SMARCC2, ELAC2, EXTL3, PIGT, KCNQ2, THRA, ALG1, TNR, CDK6, SCAF4, PMM2, OCLN, CA2, ADARB1, MEF2C, PNPO, MLC1, RFX3, HS2ST1, NFASC, DPH1, DYNC1I2, NDUFV2, MAN2B1, EIF2B2, TDP2, HERC1, COPB2, ADPRS, GUSB, CARS1, PIGQ, CNPY3, BBS2, MAPK1, TNIK, WDR81, KAT5, BCAS3, TH, D2HGDH, TRAPPC12, CCDC82, PRICKLE2, DDOST, NAXD, CLTC, CBL, SLC32A1, DLG3, AFG2A, CHKB, KCNB1, NKAP, POLRMT, SPOP, CEP83, FOXP1, MICOS13, ADAM22, KCNT1, COA8, SMARCA4, HNRNPU, VPS16, RGS6, TAT, GNAI1, VPS13D, EXOC7, YY1, ARID1A, FUCA1, GLB1, HNRNPK, CLPP, BAP1, SRSF1, KATNIP, RNF13, CAMSAP1, BCL11B, ZMYND11, ADAT3, TNPO2, RNFT2, SYT1, PPFIBP1, ARFGEF2, DAGLA, UBA2, HPRT1, ALG2, ANKS1B, GDI1, BCS1L, TUSC3, GPAA1, MECP2, DKC1, BRPF1, SOX10, PHF6, NDUFAF2, TLK2, TRAPPC2L, TIMMDC1, TMEM222, YAP1, GNPTG, ABHD5, SDHA, CRPPA, POLG, DPM1, PPM1D, CEP55, MED23, RBPJ, PYCR1, ACO2, SPTBN4, TCF7L2, TBC1D7, PIK3CA, USP27X, CACNA1H, COQ4, SCO2, SLC6A1, TUBB4A, PAK3, RIT1, PEX6, PIGV, SRP54, CEP290, MAN1B1, ZNF148, MTSS2, PI4KA, ETHE1, ACSF3, IER3IP1, PLEKHG2, STRADA, RAB18, MBOAT7, KCNH5, MINPP1, BRSK2, TRIT1, MAP2K1, SMOC1, ZMYM2, BBS1, KIF5C, SLC6A9, SUCLA2, MAOA, TMEM70, EIF4A2, FBXW11, NDUFAF3, GPC4, NRCAM, RMND1, FRRS1L, ST3GAL5, TCF20, NRROS, KDM5C, IGF1R, SOBP, CDH11, BLOC1S1, ZNF335, POU4F1, KMT2B, CCDC47, WASHC5, CCND2, PTRHD1, RPS6KA3, IGF1, CACNA1B, SLF2, ASL, KDM6B, PLAA, MAP4K4, FAT4, HYCC1, MAGEL2, SLC46A1, CSF1R, CYP2U1, PSMD12, GRIN2A, CNTNAP2, GALE, WNK3, LARS2, NSD2, CERT1, DOCK7, ASXL3, AFF4, PMPCA, MBD5, STAG2, GATAD2B, KATNB1, KMT2D, AP1G1, SEMA6B, GNPAT, SLC16A2, PEX13, ACOX1, EHMT1, UBA5, CAMK2B, BLM, VPS11, NCAPG2, LAMA2, UNC79, LAMA1, WARS1, RNF113A, BCOR, RBM10, TSC2, ABCD4, GRM7, NUP214, MMUT, GRM1, SGSH, FGFR2, SIAH1, MSMO1, SMC3, GRIA2, FOXG1, MAG, MTO1, ANKRD17, ANK3, SLC35B2, TRAPPC9, LEO1, FERRY3, TRAPPC4, NUBPL, NAE1, MANBA, ATP5F1E, DDHD2, EXOSC5, SURF1, RELN, AIMP1, LMBRD2, POLA1, PTCH1, SCN8A, ZNF292, GABRA2, SLC38A3, TACO1, ACTL6A, SOS1, TBC1D2B, IFIH1, ITGAV, ASH1L, RAC3, LMBRD1, AMPD2, GTPBP2, OFD1, TUBB, TBL1XR1, FGFR1, WDR37, CUL4B, CENPF, SIN3B, SLC30A9, IMPDH2, PAH, CRLS1, DIP2B, KLHL7, GNB1, OTX2, SC5D, RERE, DHCR24, STT3A, STX1A, FBXO11, QRICH1, KDM2B, PRORP, NHS, CCDC32, NSUN2, KMT5B, FOLR1, ZDHHC9, KAT8, PITRM1, PLK4, CEP63, TNRC6B, COPB1, GRIA1, PLPBP, LAS1L, TMEM63A, LIAS, IRX5, RNH1, SOX5, COLGALT1, NEMF, SUZ12, FITM2, HAX1, NAA20, BRAT1, SRCAP, GRIN2D, TANGO2, KMT2C, CSNK2B, NR2F1, CYP27A1, ITSN1, MVK, LNPK, TTC8, MYCN, POLR3A, RSRC1, CACNA2D2, H1-4, AP1S1, CEP120, SHANK3, ADAR, GMPPA, NDUFC2, NPRL2, AIMP2, TKFC, GRIA4, AHDC1, B4GALT7, EZH2, DPM3, CTNNB1, HNRNPH2, KIFBP, MMACHC, FIG4, HERC2, SOX6, SYP, CAPRIN1, CNTNAP1, PRKAR1B, SMARCD1, HUWE1, MT-ND5, TCEAL1, SCYL1, KLHL27, CHKA, GFAP, ADSL, UBE3A, CRBN, MORC2, POGZ, CCDC88A, TRIP12, PEPD, AP1B1, SON, RAB39B, SUOX, QARS1, ARPC4, EIF2AK2, MED17, KMT2E, MED12, SASS6, COG6, TMEM231, ARX, NONO, ERCC6, PIGA, SLITRK2, EFL1, B9D1, CCDC22, COL27A1, KDM5A, ESAM, MDH2, PRDM13, HIVEP2, CSGALNACT1, TAF6, THG1L, WDR62, TCTN2, LAGE3, PIK3R2, DCHS1, DNMT3A, ST3GAL3, POMGNT1, PPP2CA, INPP4A, TAF13, HNRNPR, UQCC2, BBS10, KCNH1, TRNT1, TMEM94, CEP57, FOXP2, AK1, SEPSECS, DYNC1H1, EIF2S3, DAG1, CDK9, ARG1, HPD, MAN2C1, SDHAF1, SLC17A5, DMD, VLDLR, SAMD9, SLC1A2, CTDP1, SLC9A7, ARSL, TAF8, KCNN2, CRIPT, EIF2AK3, SDHB, ZMYM3, B4GALT1, SYN1, TUBA1A, CCBE1, SKI, BRAF, TP73, CTR9, HGSNAT, PRPS1, HNMT, VAC14, MED11, NEURL4, LRPPRC, TBCK, DCPS, SNAP29, NECAP1, KIAA0586, HOXA1, KCNC1, DPH5, B3GALNT2, HRAS, ANK2, PRMT7, SHH, CNOT3, POLR2A, TREX1, CDK5RAP2, TSPAN7, EXOSC2, ASNS, P4HTM, SLC5A7, L2HGDH, MRPS34, SKIC3, ZIC1, TFE3, DIS3L2, SLC39A8, LSS, CWC27, CACNA1A, ZNF526, GLI2, FMR1, WDR5, CC2D1A, NKX6-2, ACAD9, RTTN, CNOT1, AGO1, ATP2B1, FARS2, RPGRIP1L, ALG6, BCL11A, MCOLN1, RNASEH2C, NFIB, NDUFS3, DARS2, DEPDC5, MAT1A, ATP6V1A, OTUD5, TRMT10A, MT-CO1, POLR3B, CA8, APTX, TRA2B, NCOR1, EXOSC9, FBXL4, CCDC174, ATP1A3, GABBR2, MGME1, STIL, VARS2, RAI1, NRXN1, TMX2, LAMB1, NSD1, CEP135, TMEM240, CHD8, THOC2, HSD17B4, VAMP2, C2orf69, COX10, UBR7, MOCS1, FAM149B1, FOSL2, VRK1, MASP1, ACADS, MAF, CKAP2L, CLPB, SLC44A1, CEP19, CAD, LIG4, MPDU1, TUBB3, ATG7, NAA10, COG7, RAB11B, STXBP1, GK, HK1, UGP2, RAD21, TIAM1, PCLO, ALDH5A1, FLNA, KIF2A, MTFMT, TBC1D23, GJC2, NR4A2, CYFIP2, UFSP2, NIPBL, GAD1, KCNA1, SERAC1, PHF21A, NLRP3, PLA2G6, ANAPC1, ERCC6L2, FZR1, SLC25A19, MBTPS2, BCKDK, SPRED2, AGPAT2, PIGH, PHF8, USP9X, RRM2B, MED13L, B3GALT6, ITCH, NTNG2, THOC6, NAXE, MRPS22, XPA, NDE1, GNAS, PUS1, ALDH7A1, DBT, PARS2, BLTP1, IMPA1, NAPB, PLCH1, ATP1A1, HNRNPD, GLI3, CUX2, PIGN, TTI2, SLC45A1, NAA15, ASXL1, GLRA2, NSDHL, HSD17B10, SMPD1, TRAPPC10, RAC1, OPHN1, DNM1L, SNX14, PDHX, PGAP3, PIBF1, MOCS2, ADD3, BRD4, EXOSC3, MFSD2A, EIF5A, CREBBP, COQ2, DCX, ORC1, TASP1, OSGEP, SCYL2, ASPM, DSCAM, KDM6A, ZC4H2, PCGF2, KMT2A, RABL6, CTU2, KRAS, NACC1, SIX3, GABRB3, AP4E1, EMG1, TBX2, KPTN, NDUFB8, DONSON, PCDHGC4, ATP5PO, DYRK1A, RAB3GAP2, TOGARAM1, MT-ATP6, IKBKG, FMN2, TRAIP, EFTUD2, PRUNE1, ATRX, SLC35A3, HEPACAM, AP4M1, COG8, BBS5, GLUL, MLYCD, NEUROG1, FILIP1, IL1RAPL1, FAM50A, SIL1, TIMM50, HTRA2, PIK3R1, DHCR7, TBCE, GRID2, VPS53, RBM28, PARN, KCNMA1, MTOR, LONP1, ZNF142, MCPH1, DOHH, ZBTB11, EEF1D, CNKSR2, HESX1, BICRA, FRA10AC1, PUS7, ATP8A2, WDR4, ATP6V0A2, SMC1A, SPART, GCDH, PLXNA3, KCND2, PPP1CB, PGAP2, OGDH, KIF4A, SBDS, PIGS, FCSK, AGTPBP1, GNB2, FRMD5, NDUFAF8, DHFR, KIAA0753, SETD1A, GABRG2, DPP6, PIGB, VMA22, AP4B1, AKT3, KCTD7, HCN1, MKKS, EPRS1, ANO10, CHMP1A, CEP104, PEX7, SRD5A3, NHLRC2, SMG8, PACS2, GMPPB, SGPL1, MEGF8, KCNJ11, CTBP1, HID1, GEMIN4, KAT6B, CWF19L1, NDUFB3, B3GLCT, SNX27, MAP3K7, GABRB2, AMER1, PPP2R1A, FDFT1, VPS35L, CASK, TUBGCP6, MED12L, GCH1, WAC, ECHS1, PC, SETBP1, NFIX, FH, CLP1, BRCA1, DNM1, MED25, KLHL15, BBS4, SCN1A, RPL10, GBA2, GAN, SYNJ1, KIF11, FUT8, MRE11, BCKDHA, TMEM63C, CACNA1D, MID1, KAT6A, SLC6A17, NUP107, FGF13, ELP2, PIGL, LHX2, GALNT2, PSPH, ZBTB20, STRA6, DPYD, GTF2H5, CLDN5, NDUFA1, PTRH2, NFIA, DNMT3B, IFT74, SPRED1, SYNGAP1, PROSER1, FAT1, PEX2, THUMPD1, DEAF1, CIT, BUD13, COASY, EIF2B5, ISCA2, DIAPH1, NOVA2, RIC1, CLCN6, MMAA, RALGAPA1, EEF1A2, GALC, TSEN15, KIF7, CHD4, TAOK1, ARID2, DDX23, ZMYND8, STEEP1, GPHN, GCSH, EIF2B4, RAB11A, TOE1, NDUFV1, FASTKD2, PDE2A, NDUFS4, USP7, PIGY, HCFC1, WDR11, INTS11, ENTPD1, NEXMIF, ARID1B, DHX30, BCAP31, COQ8A, NUDT2, RHOBTB2, ZFYVE26, INPP5K, MPC1, PTPN23, DNAH14, PTCHD1, TSFM, ALDH3A2, RABGAP1, EDEM3, PPP3CA, LZTFL1, APC2, TPK1, TANC2, GATA6, COLEC11, MED27, RNASEH2B, STAMBP, ZBTB7A, SATB2, MEIS2, GATM, ATP7A, NDUFS7, PEX11B, IVD, NLGN3, NDUFAF5, PLCB1, TSC1, RAP1B, TMCO1, GRIA3, BUB1B, KCNJ6, DMPK, DLAT, RBBP8, DNAJC19, TIMM8A, NDST1, ITPA, ADGRL1, MMADHC, KCNK4, EEF2, CPSF3, POU3F3, PGK1, SMARCB1, GNB5, SLC12A5, NDUFS1, NALCN, TM4SF20, CHD1, CYB5R3, GTF2E2, FBXO28, CAPN15, KCNA2, PORCN, KIF14, SLC33A1, GLDC, PUS3, FEM1B, AP4S1, SMS, TWNK, EXT2, CUX1, KPNA7, PCYT2, PHIP, KCNC2, CDK10, ZBTB24, SDCCAG8, PPFIA3, STAG1, ATP1A2, UNC45A, CHD5, CPAP, H4C9, TRIM32, WDR73, PYCR2, PPP2R5D, C12orf57, TRIO, TMEM165, UBAP2L, B3GAT3, PRSS12, PPP1R21, SPECC1L, BCKDHB, SLC6A3, ARHGEF9, TMTC3, AFG2B, FGFR3, CAMK2A, WDR45B, KANSL1, WNT1, JAM2, PIGW, ACVR1, SLC25A22, PRKACB, NTRK2, KCNJ10, PRPF8, AUTS2, VARS1, MGAT2, NEB, FTSJ1, HNRNPH1, RIMS2, ESCO2, NDP, TTI1, CLCN3, CDK19, WDR45, PTDSS1, COL4A1, TKT, CC2D2A, HNRNPUL2, SLC25A15, GSS, NEU1, DENND5A, ADK, HPDL, ATP9A, TAB2, ASPA, H4C5, ALG3, STUB1, WASF1, UBTF, BSCL2, GRIK2, SOX2, RNASEH2A, TBR1, TBCD, MRAS, FGF12, TPP2, HDAC8, TUBB2A, OGT, ATR, GSX2, MED13, MTRR, PGAP1, CHD3, TOR1AIP1, POR, CSNK1G1, NDUFA2, WWOX, CTCF, SPTBN1, MTRFR, AP2M1, BRWD3, ARL3, ACTB, INPP5E, PTPN11, ZNF407, ZEB2, CHD7, NBN, CSPP1, PPP1R12A, SETD5, KDM3B, TECPR2, ARL13B, ERLIN2, RORA, PCDH12, SLC13A5, XRCC4, EMC10, ALKBH8, GABRA1, METTL5, SLC35C1, PCDH19, PNPT1, PGM2L1, SLC4A4, TCF12, TRMT5, PNPLA6, BCORL1, ACTG1, KARS1, GPT2, NAGLU, SAMHD1, ZC3H14, FBXL3, SLC6A8, SMARCE1, PDE6D, EMC1, GTPBP3, MESD, NARS1, NUP188, SUFU, COG1, ERCC2, CAPN10, KCNQ5, RSPRY1, SLC12A6, SLC25A12, ELOVL4, PIGK, ATAD3A, SOX4, UBE3B, RAB23, GDF1, IDUA, VPS13B, FIBP, RAF1, PDZD8, TMEM107, MSL3, UPF3B, HECW2, AMFR, PEX10, TRMT1, RBL2, ROGDI, HDAC4, ARF3, SDHD, HPCA, ABCD1, AHI1, PIGO, NTRK1, PIGP, SNAPC4, AARS1, SRRM2, LINGO1, RFT1, SLC2A1, LMNB2, ATN1, NECTIN1, HMGB1, PLXNA1, TMEM147, TOR1A, PDE4D, ARMC9, NSRP1, SLC25A1, STIM1, DDX59, DPF2, DDB1, KCNK9, COL3A1, ACY1, EXOSC8, XYLT1, MICU1, DDC, ZFHX4, TRAF7, RTN4IP1, NEUROD2, VPS37A, COL18A1, MOGS, FBRSL1, NBEA, GNPTAB, MPLKIP, EED, WDFY3, CEP85L, KDM4B, ADGRG1, MCM3AP, ARF1, MN1, RCBTB1, DDX6, GAMT, PNKP, CA5A, CYP26B1, PAK1, SMG9, STX1B, CHD2, EBF3, MSTO1, ZNF462, ATP6V0C, SLC35A2, PEX1, LZTR1, TRAK1, SNIP1, UFM1, RUSC2, PRRT2, SOX3, CEP41, PLP1, OXR1, SCN3A, RFX7, DYM, NEDD4L, CPLX1, CLCN2, ERCC5, PMPCB, ALDH18A1, MTR, EEF1B2, CARS2, SMAD4, H3-3A, PBX1, SOX11, CTNND1, SOS2, CDC42BPB, PEX12, EBP, NRAS, PIGU, MT-CO2, AGMO, DDX3X, CLDN11, PREPL, TP53RK, DHDDS, WASHC4, FANCD2, NGLY1, INTS1, TRPM3, ARFGEF1, MYH10, HECTD4, HTT, DOCK3, COX15, PTEN, WDR26, TELO2, MAB21L1, YIF1B, NAGA, ERCC3, IQSEC2, TSPOAP1, NF1, KLHL20, UGDH, CSNK2A1, CELF2, AUH, AMT, TECR, PDHA1, CSDE1, UFC1, TPRKB, ABHD16A, MT-CO3, PHGDH, LRP2, GOLGA2, SNAP25, SATB1, ERCC8, ZSWIM6, TARS2, B4GALNT1, KDM5B, VPS4A, MAP1B, SCAMP5, KCNT2, MACF1, PET100, SPTAN1, RAB3GAP1, GRIN1, ACTL6B, HCCS, GLIS3, CDKL5, BOLA3, RAB27A, SALL1, SETD2, PACS1, TOP3A, RNPC3, TAF2, TPI1, AIFM1, NARS2, CDK13, ZBTB18, PAFAH1B1, DHPS, ERF, PRR12, CDK8, SCN2A, TMEM216, ODC1, EIF4A3, FOXP4, DLG4, BBS7, KCNN3, FGD1, DPYSL5, MPDZ, PUF60, CACNA1C, CACNA2D1, NDUFS8, ALG13, ANKRD11, MAPK8IP3, POMT2, RTEL1, FRMPD4, IFT172, CAMTA1, CHAMP1, PQBP1, CNKSR1, EIF3F, NFU1, LARGE1, ASXL2, TUBGCP2, BBS9, SVBP, NANS, DMXL2, FRMD4A, TGIF1, ITPR1, MCCC2, FBXW7, TMEM218, ZNF699, SET, SPEN, LAMP2, MAB21L2, SHMT2, RNF220, SZT2, PUM1, CDH2, CPE, PIDD1, SFXN4, TBC1D24, RNASET2, SNRPB, NCKAP1, FOXRED1, L1CAM, RALA, SMARCA2, ZNF711, LTBP1, FAR1, MADD, COG5, EP300, MFF, CDON, IDS, ZMIZ1, TUBG1, GABRD

Column: pnas.2404173121.sd04.xlsx-candidate_genes-SZGene
Genes (948): TBP, AGPAT1, BMAL1, LHPP, TSKU, MLLT10, FABP7, SREBF1, EIF2B2, FN1, SLC25A1, UHRF1, BLOC1S1, DCDC2, NOS3, TACC2, WNT2B, CLU, MAP6, SRR, C6, TAAR5, ALK, TH, MED12, GRM2, TREM2, PDE4B, NTS, PPP1R1B, MLC1, TSPAN8, TGM2, ARVCF, IL18BP, NRG1, ESD, PEBP4, IGFBP3, GMPR, HS6ST3, GSC2, NTRK3, ACP1, SLC6A4, HTR1A, FAAH, EIF2B4, OPRM1, ATG9B, MPPED1, DAAM1, GH1, NFIL3, PPP3R1, CSF2RB, KREMEN1, FZD4, CPLX1, PIP5K1A, TFAP2A, PAH, TAAR9, HTR7, CHL1, NPSR1, HTR6, APOE, C1orf198, VIPR1, SPP1, TXNRD2, BPIFA1, RTN4, TPP2, CSF2RA, ATP6V1G2, NOS1, IMPA2, AP3M1, PCK1, CHI3L1, PSEN1, CCL2, PIK3C2G, ASTN1, CFB, NQO1, CD4, SLC1A5, ENKUR, ARHGEF10, HSPA1A, PPARA, AP3M2, CHRNA7, GPM6A, TNXB, GAPDH, EEF1E1, HTR3B, MC5R, PDYN, DRD5, PLA2G1B, PIK3C3, AKR1D1, DRD4, PLCG1, CSNK1D, GABBR1, HK1, PNPLA8, GSTM1, FXYD5, PCNT, ZIC2, CBS, HIRA, PNPO, SHANK3, SLC18A2, TRMT2A, PIK3CG, NOTCH4, CHRM1, SNAP25, RASL10A, PIK3R4, ATE1, SLC17A6, NOTCH1, APOL4, MET, PCDH11X, GPR158, DAOA, NR2E1, KIF2A, NOTCH3, PCDHGC3, GNPAT, ST6GAL2, MAPK14, RPGRIP1L, PPARD, GRIN2A, NCR3, YWHAE, PLXNA2, ALDH5A1, MITF, GABRG2, GRIN3A, SEZ6L, C4A, JAG2, FLNB, PLP1, KLF5, L1CAM, SLC44A4, ARHGAP21, SYNGAP1, PPP3CC, SLC6A9, CHN2, NDUFV2, MRPL38, CYP2C18, TAFA5, DAO, SLC1A3, TPH1, FXYD2, NCSTN, CHODL, ADRA2A, UHMK1, IL10, NPTN, NRXN1, GFRA2, AK1, GABRP, IL4R, MT-ND1, PIK3C2A, GRM3, IL3RA, TCF4, BMP6, IGF1, ALDH1A3, HOMER2, GFRA3, C1QTNF6, TYROBP, PLA2G4D, STX1A, SFRP1, PICK1, GRK3, CD3D, PRKCG, KIF5A, USP46, HDAC3, CELSR1, ZNF490, CALY, PON1, PLCB1, SIL1, AMACR, GAD1, CHRNA2, PDGFRB, MSRB2, WWC1, PIP4K2B, PADI2, IGF1R, RTN4R, PAFAH1B1, PI4KB, CACNA1C, KIAA1217, HTR1D, DYNC1I2, RELN, HYCC2, INPP5J, ACSL6, RGS10, CNTF, INPP4B, BIK, APOL3, GRIN2D, HOMER1, DBH, ABCB1, GTF2H4, CHRNA3, POM121L2, ASPM, DBP, ARMC3, PGBD1, SERPINA1, SYNJ1, PEA15, MED15, DYM, DLGAP1, MPZ, NOTCH2, CYP26C1, CHRNB2, NTNG2, EIF2B1, TSPO, HDAC10, ZNF181, TFAP2B, INS, NPY, GRM7, PLA2G7, POU3F1, SRD5A1, CALM1, EGR4, PRODH, INA, NDRG1, SEMA3A, GJA5, ACSM1, MYT1, SLC1A2, VDR, GNAZ, SERPINA3, APP, FYN, PDGFRA, MTHFD1, CLINT1, HDAC4, SYN3, AANAT, AGAP1, PTEN, GNRH1, LMX1B, IL2, SLC39A14, NGF, PLLP, MIF, BRD1, ST8SIA2, PADI4, HSPA1B, HTR3D, ADA, SCRT2, NRG4, BAG3, PAX3, HCAR2, EFNB2, CANX, MFRP, GRB2, ESS2, IL1RN, KCNH1, KIF13A, SLC12A6, INPP4A, SIGMAR1, NGFR, MAPK8IP2, XRCC1, TAAR6, PDLIM2, NR3C2, FGF20, TTC13, GNB1L, NR4A3, CDK5, GRIA3, SLIT3, HMBS, IL6R, SHISA5, HRH2, NEU4, TYRP1, MBP, BLOC1S4, SLC24A5, PSEN2, HTT, ENO2, PLPP4, CLOCK, GAS2L1, GPX1, FAM8A1, LIF, CLDN14, CECR2, DGCR6, ADCYAP1, MYB, CACNA1A, ANKK1, RELA, STK4, GSS, ANK3, ARSA, MAPT, GPC6, TUBA1A, PMCH, CCDC60, CHGB, ZBTB9, MT-ND3, FGF22, PI4KA, GC, ADAM12, ST8SIA4, GSTO1, DDR1, CCR5, EPHA6, PTGDS, NQO2, YWHAH, CMYA5, RUNX1, SULT4A1, AIF1, HTR3E, NDE1, PCDH8, ERBB2, NRG2, ANKRD12, PTAR1, COMT, GFAP, SIRT1, GNAS, GJA9, EIF2B5, TSNAX, RXRB, PDGFB, PAICS, PIP5K1B, PHGDH, FGF18, TDO2, PLAA, TNF, GLS, SRD5A2, AP3B2, TIMM17A, GP6, GSTP1, RGS9, ATXN3, STX7, GABRA1, CYP4F8, CCR3, IL12B, TACR3, LGI1, ABCA13, FOXP2, NTSR1, FEZ1, PTGFRN, SLC17A7, LMOD1, IL18, GRIK4, PER1, H2BC11, PHOX2B, HSPA1L, NRXN3, GABRE, GRIN1, EIF2B3, GRIK5, MDGA1, AR, HTR2A, SCGB1A1, PPARG, SLC25A27, PLCE1, FCRL3, NFKBIL1, KPNA3, TIMP3, PSAP, IL1A, FGFR4, CCKBR, P2RX7, UCP2, RBFOX2, IRS1, CIT, NTF3, WNT2, IL3, DDO, ARRB2, PIP4K2A, CARTPT, NR3C1, YWHAG, ACE, INPP5D, SNCG, MOBP, AP3B1, EGF, MYOZ1, CTNNA2, CHRFAM7A, SREBF2, HSPA5, SH2D1B, GABRA6, CHRNB3, DGCR8, SNAPIN, NAT1, PPP2R2B, IL9, MAGI3, CACNA1F, HAT1, PIK3C2B, GSTT1, CTLA4, IL18R1, MYO9B, MSRA, NEUROG1, HS3ST2, MT-CO3, PIP5K1C, PIK3R3, OXT, EGLN1, MDH1, EGR3, SLC15A1, PER2, MAGEL2, PRKCA, FGFR2, CCK, DYNLL1, ACOX1, CYP3A4, IL4, PLA2G4B, ALOX12, NRGN, MTHFR, SOX10, RYR3, ESR1, RBM24, APOL5, VGF, HSPA12A, JAG1, SST, TAP2, GDNF, PLA2G4A, IL2RB, VIPR2, TEX264, STK24, ATXN1, MCTP2, NTRK2, GNB3, NDEL1, UGT1A1, DNMT3B, GAP43, HNMT, CSNK1E, VAMP2, RHO, PIWIL2, C1QTNF3, WFS1, GRM8, CLTCL1, GRIN2B, HTR1B, CYP26B1, ADSS2, GJC2, ZNF365, NAGS, SPARCL1, GNAO1, TBX1, PPP3R2, ADRA1A, CABIN1, FGA, MEGF10, IL18RAP, SNAP29, PTGS2, TCP1, UGT8, SULT6B1, EGFR, AQP4, ZBTB20, ATP2B2, HSD17B7, ESR2, KIF17, KMO, CHRM5, AGT, MT-ND5, GCLM, SIPA1L3, PCDH11Y, HTR5A, PDLIM5, CASP10, UBE2L3, ATN1, PTPRZ1, HORMAD2, PIK3CB, PNOC, CRY2, CCKAR, DLG4, ICAM1, MMP3, PI4K2B, OXTR, PGAM1, SMARCA2, AZIN1, FGFBP1, FXYD6, MAGI1, CDC42SE2, NUP153, BDNF, SLC1A4, MCHR2, ZNF74, GPR78, CYP2D6, GRM5, NPAS3, OMG, ZNF471, GSN, TNFRSF1B, MT-ND4, COX6A1, PIK3R1, ABAT, LSM2, CNTN2, H2AC12, APOL1, LST1, NRN1, CRP, GLUL, FGF1, GRIK2, FAM3B, DPYSL2, GALC, BLOC1S5, SP4, PER3, SYN2, SAT1, FZD3, PRRC2A, DGCR2, IPO5, CAP2, GABRA5, NEFM, MYH9, NR4A1, BLOC1S6, TCERG1L, MOV10L1, ALDH1A2, OLIG2, HTR2C, GRIA2, PPP3CB, BAK1, TAAR2, AGER, PRX, AHI1, OGG1, TGFBR2, SYT11, TAAR1, S100B, RANBP1, ZBED4, C10orf120, NOS1AP, KCNH2, PLCB3, TXNDC5, MAGI2, HMX3, PENK, MYLIP, TF, MAP4, TMEM108, CHGA, SLC22A4, HTR3A, IFNG, MT-ATP8, FGFR3, PAX6, GRIK3, MMP9, DBI, LMX1A, ITGA3, AHCY, CYP1A2, TIMELESS, CTNNA1, BLOC1S3, BLOC1S2, ARHGAP18, BSG, KCNH5, CLDN10, PRNP, ZNF831, SLC25A14, ADH1B, RGS4, GAL3ST1, DDC, ALDH1A1, SLC35B3, ATF5, SYP, TECR, DISC1, MAG, PANX2, WDPCP, EBF3, INPP1, DKK4, INPP5A, SLC6A3, MT-ND4L, GATC, IL10RA, TP53, DGKH, YWHAB, FXN, SELENBP1, WNT7B, DRD1, PCM1, PMP22, PPP1R11, APOD, ATF6B, GRIA4, XBP1, GRIP1, GABRA2, SIRT5, MCHR1, HTR4, TPH2, PICALM, TYR, NR4A2, GSK3B, BCL2L11, MANBA, RPP21, PLA2G4C, MAT1A, ADSL, PCK2, CD48, LTB, INPPL1, HAL, SHMT1, DRD2, DUSP6, FKBP1A, ZDHHC8, GRIA1, NRG3, CYP3A5, APC, DGCR6L, BHLHE41, CFLAR, DRD3, CSPG5, RSRC1, BIN3, PALB2, TSC2, WNT8A, ASCL1, NR1D1, HP, RET, FGFR1, HOMER3, CHAT, RBP1, GJA8, IL12A, PIK3R2, SEPSECS, CLDN5, PDE4D, IFT54, CALCA, PTGS1, COG2, NPAS2, UNC5C, APOL2, AP3D1, PIK3CD, APOL6, FABP3, YWHAZ, CNP, PRSS16, HTR3C, KLK8, GRIN2C, GOT2, TFRC, SACK1F, SLC1A1, AKT1, MAL, SLC6A2, PGD, CYP2E1, LTA, JARID2, CLDN11, GNAL, ST13, MT-ND2, PHF21B, DAAM2, FKBP5, NEFL, GAD2, RAPGEF6, PAWR, ATF4, PPM1F, CPXM2, EGR1, SMARCC1, MPZL1, BTBD9, BMAL2, PROZ, ERBB3, SLC25A12, GSTT2, SORBS3, ACSL4, MICB, UFD1, LSAMP, MAP1A, DPM1, MT-ATP6, ZCCHC4, IL1B, DLX1, KLF6, NCAM1, KCNJ10, IL6, MT-CYB, PPP3CA, DLG1, PEMT, CPLX2, CAPZA2, PDE7B, BCL2L13, SPTAN1, HRH1, EHMT2, SLC6A5, GRIK1, NTNG1, C4B, WNT5A, PITX3, FGF14, ZNF804A, CELF5, BASP1, LDLRAD4, MOG, CNTN1, TTR, CDC45, FMO3, CHRNA5, GFRA4, ENO1, SLC18A1, PPIL2, OPCML, ERBB4, ALDH3B1, CYP21A2, GRM4, CHRNA4, MTR, GABRB2, CSNK2A1, IGF2, C3, FXYD1, SEMA3D, PLA2G6, NUMBL, MAOA, FGF2, CNR1, SYNGR1, BRCA2, RORB, DKK1, CD14, SLC1A6, ATM, MAOB, KCNN3, QKI, GRID1, GFRA1, FBP1, TUBA8, NALCN, EGR2, MYO18B, SOD2, ENTPD4, ADORA2A, NCOA7, VLDLR, DTNBP1, IL17RA

Column: pnas.2404173121.sd04.xlsx-candidate_genes-SFARY
Genes (1000): ADAMTS18, NLGN1, SLC22A9, SLC30A5, MYT1L, NR1H2, MCPH1, CHRM3, GLO1, TRPM1, CUX2, VRK3, DLGAP1, FOXP1, IL1R2, EML1, OR2M4, RPP25, GLIS1, DEAF1, UBE3C, DOCK1, ANK2, AMBRA1, ZNF385B, UPB1, MAGEL2, ARHGAP11B, PDZD4, BCAS1, SLC33A1, NRXN2, CHD8, STK39, SCN4A, MYO16, LZTS2, KCNQ3, APH1A, FEZF2, ARHGAP15, CAMK2A, CAPN12, SEMA5A, LRFN2, PCDH10, DAPP1, WAC, CX3CR1, EIF3G, EIF4EBP2, RIMS3, MAPK3, PCDHA4, ARHGAP32, OPRM1, ARX, CDC42BPB, SMC1A, SASH1, TBX1, MNT, HNRNPU, KRR1, EXOC3, EBF3, CYP27A1, SLC9A6, GPD2, MYO1A, BAIAP2, DIPK2A, NR3C2, DRD3, ROBO1, GRID2IP, KDM6B, TAF1C, RAPGEF4, FGD1, PVALB, NDUFA5, DMXL2, NPAS2, KDM5C, AMPD1, ITGB3, POMGNT1, DNAH17, PCCA, SETDB2, CNR1, WNT1, LILRB2, PRKN, TM4SF19, DUSP15, KMT2E, IL1RAPL2, ZBTB20, IQSEC2, MECP2, HS3ST5, TBC1D7, CADM1, RBMS3, RBFOX1, PDE1C, NOS2, AFF4, DIXDC1, KMT5B, SLC25A12, DVL1, CSNK1E, SMC3, NSD1, CIMAP1D, VIP, SLCO1B3, PLPPR4, UBN2, NCOR1, AFF2, ADK, FABP3, EXOC6B, PRKDC, SIN3A, RAD21, ATP6V0A2, PPP2R1B, KIT, P2RX4, HTR2A, PCDH11X, PRUNE2, NLGN3, SBF1, EPHB6, TSPAN17, ODAD4, CNTN6, ARHGAP24, TCF4, NLGN4Y, SYAP1, ITGB7, ZNF559, BTAF1, HDAC6, BCL2, CHD3, NTRK3, VPS13B, TECTA, DCUN1D1, CACNA1D, RNF135, AHDC1, TSHZ3, AVPR1A, SOD1, SYNE1, CNTN5, LAMC3, NCKAP5, SRCAP, BST1, DNMT3A, RALA, KHDRBS2, ROBO2, CEP135, TNIP2, NCKAP5L, TPH2, GABBR2, USP7, NRG1, ARHGAP33, WDFY3, WDR93, ZNF804A, KCNC1, CSMD1, DNAH10, PTEN, SLC1A1, PPP1R3F, PLCB1, NRXN3, GLRA2, MAP2, RHEB, CBS, CARD11, MED12, ZNF548, DHCR7, UCN3, CD276, VDR, ZNF517, PAH, ACY1, KMO, ARHGEF10, DCX, TOMM20, GTF2I, GDA, APP, GAS2, NINL, KCNB1, PCDHA6, DPP6, OR52M1, PTPRB, MCM4, MAGED1, UNC80, ASS1, PON1, CHD5, FBN1, CSNK1D, ABCA10, CADPS2, C4B, PAFAH1B1, PPP2CA, IFNG, SETD1B, LEO1, MOCOS, KCNJ2, ATRX, MTR, CIBAR2, GRPR, NFE2L3, DYDC1, RGS7, PLN, FOLH1, TRRAP, APBB1, PRKCB, MAPK8IP2, BCL11A, SLC7A5, AGTR2, FMR1, TSN, IL6, PCDHA8, NUAK1, NTNG1, MBD6, MACROD2, DYDC2, ZNF827, PTK7, LMX1B, TAFA2, GABRA1, CASZ1, STXBP5, TNRC6B, MED13L, SLC25A27, FAT1, SLC12A5, TAFA3, PINX1, POLA2, CADPS, PTPN11, FOXG1, RASSF5, DHX30, CTNNB1, F13A1, PCDHA12, OXT, TBR1, APC, PTGS2, ARNT2, PSMD12, GABRQ, TBC1D31, FGFR2, TGM3, EP400, KLF16, NAA15, DPP4, CACNA1F, TBC1D5, TRPC6, WNT2, PARD3B, NF1, CNTNAP3, ZMYND11, NTRK1, UBA6, HLA-B, DENR, ADCY3, OTX1, SCN2A, NXPH1, AVPR1B, MTHFR, ALDH5A1, PER1, SLC38A10, VSIG4, VASH1, RPS6KA2, AGAP2, VLDLR, JARID2, MYO5C, SSRP1, MEIS2, EN2, ALG6, DSCAM, TBC1D23, USP9Y, SNTG2, ZWILCH, PRICKLE2, ARID1B, SET, PRPF39, PTBP2, CAMTA1, KANK1, CDKN1B, HDLBP, SLC7A3, ADNP, MEF2C, GIGYF2, P4HA2, CDH10, NIPBL, ARHGAP5, RAI1, ATP2B2, TLK2, IL17RA, H2AZ1, DST, VIL1, RASD1, LAMA1, CHMP1A, NTRK2, ACTN4, PER2, TRIP12, LRRC4, TBL1X, FBXO40, SLC4A10, XPO1, MYH10, OPHN1, CREBBP, RAB39B, CAPRIN1, SOX5, ZNF18, MDGA2, MSN, SYN3, SHOX, GALNT13, DMPK, MBD3, UBR7, SLC9A9, LAT, DAPK1, SATB2, ALOX5AP, PCDH8, UBL7, PCDHGA11, DGKK, TSC1, CDK8, SLITRK5, CRHR2, PCDH15, LAMB1, STX1A, DIAPH3, NR2F1, FABP5, SHANK3, FAM47A, MAOA, NEO1, NAALADL2, HNRNPH2, CUL7, MEGF11, SLC6A4, KMT2C, FBXO11, ASXL3, ADORA2A, CECR2, NOS1AP, EFR3A, SETDB1, SH3RF2, CNTNAP5, ACHE, TDO2, AMT, NFIA, CADM2, MYO1E, SLC22A15, PCDHAC1, PTCHD1, SDC2, PTPRT, RAB19, MFRP, BDNF, ZBTB16, SLC6A8, RERE, PECR, PREX1, TERF2, UBE2H, TOP3B, DPP10, FGFBP3, SLC25A39, HRAS, GPC4, POU3F2, TUBGCP5, SLC27A4, KCNT1, TH, PCDHA5, BRSK2, CHD1, RALGAPB, CLASP1, GPR139, BCKDK, ATP10A, DNER, ESR1, IRF2BPL, KIF5C, PTPRC, MARK1, BRINP1, NEXMIF, CNTNAP4, SRGAP3, SLC35A3, KIRREL3, PPP2R5D, HSD11B1, ZNF774, JAKMIP1, CHST5, CNOT3, USP45, PCDHA11, TBL1XR1, HTR3A, ATP1A1, PHF21A, CACNA1H, YWHAE, LRFN5, PCDH19, DOCK4, ABAT, ERG, AZGP1, MCM6, HDAC8, CIC, KIF13B, RAD21L1, ABCA7, SLC25A14, GABRB1, CELF6, RBM8A, ATP8A1, KIAA1586, DRD1, PAPOLG, PIK3CG, ERBB4, PAK2, YEATS2, MSR1, GRIK3, UBE3A, CBLN1, CASK, HLA-DRB1, DVL3, KDM6A, TANC2, GATM, HIVEP3, TCF20, SYT17, SETBP1, KCND2, MED13, SMAD4, SYT3, ASMT, YTHDC2, OXTR, GABRB3, GPHN, TERB2, CACNA1C, NR4A2, CACNA1I, KCTD13, RNF38, BIRC6, PCDHA2, DIP2A, USH2A, GIGYF1, IQGAP3, HOXB1, KCNS3, GOLM2, PDK2, CNR2, GABRA4, MRTFB, CPT2, MBD4, GRIA1, EP300, SLC25A24, SLC30A3, LIN7B, GAP43, SLC7A7, BAZ2B, PRODH, SLC16A7, ANK3, CTCF, TRIO, MYOZ1, GRID2, ADCY5, KCND3, DOCK10, SCN8A, KCNJ15, LZTR1, C15orf62, RAB11FIP5, GPX1, SNX5, PXDN, SYNGAP1, NEFL, RELN, RAB43, PDCD1, ANKS1B, ITPR1, ARHGEF9, DOLK, EHMT1, PHIP, AVP, FOXP2, TSPOAP1, SPP2, UPF2, NRP2, GALNT14, MUC12, ADSL, LRBA, DLGAP2, TTN, CDH11, THBS1, ITGA4, CLN8, SRRM4, AGO3, CYFIP1, FCRL6, RIMS1, CDH8, SERPINE1, PNPLA7, ANKRD11, ADORA3, POT1, CACNB2, PCDHA1, CELF4, PRICKLE1, EXOC6, NUP133, CACNA2D1, GNAS, PDE4A, CEP290, SHANK2, PYHIN1, SGSM3, DNAH3, AUTS2, SCN1A, ASAP2, GNA14, SYNJ1, ZNF462, SMG6, SEZ6L2, EPS8, TAF6, MC4R, MUC4, MTX2, XIRP1, CHD7, HLA-G, ZNF8, TPO, KHDRBS3, WWOX, GRM7, GALNT8, NRCAM, LEP, RPL10, GABRG3, GSK3B, ZNF292, CC2D1A, DDC, EGR2, INTS6, CHRNB3, PEX7, CA6, ZSWIM5, NAV2, ESRRB, CDKL5, CTTNBP2, MSANTD2, KRT26, ILF2, QRICH1, MYO5A, P2RX5, KIF21B, EPC2, ZNF626, FRK, TOP1, GSN, TYR, SND1, BICDL1, FBXO33, CHD2, SUCLG2, DAB1, EPHA6, EPPK1, PCDHA13, CNTNAP2, CDH22, CNGB3, NR1D1, HOMER1, KCNK7, DCTN5, UPF3B, GUCY1A2, MTF1, GPR37, SAMD11, HDAC3, DPYD, ADRB2, NSMCE3, ATG7, PCDHA9, AGBL4, KDM4B, SPEN, KCNJ10, BRAF, CNTN3, SEMA3F, PPFIA1, RIT2, CTNNA2, GRM5, ASTN2, CPEB4, HYDIN, NUDCD2, ADARB1, REEP3, CACNA1E, ELOVL2, AGO4, MEGF10, COL28A1, FHIT, DLX6, PLXNA3, EMSY, SHANK1, EPHB2, PACS1, TRAF7, MAOB, CNTN4, DAGLA, LNPK, HDC, CCNK, KDM4C, KMT2A, SLC6A1, OGT, NBEA, OR1C1, AGAP1, SLC24A2, SMARCC2, MET, PAX5, DDX3X, AR, COP1, ADA, OR2T10, SNRPN, OFD1, AKAP9, PSD3, GAD1, GRID1, CTNND2, MCC, CDH13, SNAP25, ZC3H4, MBOAT7, PHB1, CACNA1B, CYLC2, RAC1, CUX1, DPYSL3, SAE1, UBR5, BRD4, FABP7, PPM1D, SYN1, NRXN1, DDX11, ERBIN, FAN1, CCT4, FGA, GRIK4, THRA, KIF14, PLXNA4, DLX2, NLGN4X, ABCA13, SETD5, GPC6, PPP1R1B, CACNA1G, SMARCA4, CTNNA3, DPYSL2, PSMD10, MAL, POMT1, CIB2, BBS4, TMLHE, ERMN, DGKZ, ELAVL2, GRIK2, ELAVL3, SETD2, DDX53, RAB2A, RANBP17, GRIN2A, STXBP1, PRKCA, SH3KBP1, ZNF713, PLCD1, DOCK8, CDH9, CEP41, ELP4, CCDC91, TAF1L, ASPM, PHRF1, SCFD2, ST7, CAMSAP2, GRM8, HTR7, SYNCRIP, SLC6A3, GAN, TERT, GRIN1, GGNBP2, HECW2, SLC35B1, CMIP, NFIB, HMGN1, CACNA2D3, SLC22A3, CYP11B1, NIPA2, SCN9A, EIF4E, ST8SIA2, NACC1, EXOC5, DLGAP3, POGZ, DIP2C, DISC1, ICA1, NIPA1, UBE3B, WASF1, HLA-A, CAMK4, SYN2, CGNL1, DYNC1H1, ATXN7, MBD5, KATNAL2, DLX3, ANXA1, NCKAP1, ASH1L, MTOR, ETFB, SPAST, SLC16A3, KLC2, JMJD1C, DNAJC19, IL1RAPL1, PATJ, KAT2B, KCNMA1, DNM1L, GRIK5, LRPPRC, IMMP2L, TSC2, KATNAL1, BRCA2, KAT6A, RFX3, SRSF11, CD99L2, CXCR3, ESR2, SPARCL1, INPP1, DUSP22, ACE, STYK1, SF3B1, PTGER3, RB1CC1, GNB1L, IL17A, PCDHA7, AGMO, MIB1, STAT1, TSPAN7, TET2, GPR85, PDE4B, PRR12, PCDHAC2, HECTD4, GRM4, CCDC88C, CNKSR2, DLGAP4, UNC79, PHF3, HTR1B, PCDHA3, GADD45B, PHF2, TRAPPC9, CCNG1, KCNQ2, RPS6KA3, TRIM33, PLXNB1, GRIP1, CD38, NEGR1, APBA2, PITX1, OTUD7A, PCDHA10, FLT1, SLC29A4, GSTM1, DRD2, PBX1, CLSTN2, DLG1, PCDH9, GRIN2B, EXT1, UNC13A, USP15, MYH4, CD44, MAPK1, KDM5B, TAOK2, LRRC1, DYRK1A, YY1, DLG4, TCF7L2, LRP2, RHOXF1, SCP2, ATP1A3, PLAUR, PGLYRP2, GABRA5, MYO9B, RBM27, MBD1, NLGN2, IFNGR1, CLSTN3, HTR3C, ATRNL1, AGO1, DLX1, WNK3, CHRNA7, WDFY4, CLTCL1, CUL3
